Paper: PMC3348545 (part 7 of 8)
Source: Rummagene, which extracts columns of genes from supplementary tables. Genes are given as human symbols even where the study used another organism, and not in the table's order.

Column: NIHMS263168-supplement-3.pdf-344-TBC1D3H
Caption: genes in WM262 cells, whereas there is minimal binding in WM451Lu cells (Fig. 3c, **Supplementary Tables 1**)
Genes (45): CACNB1, CASC3, CDK12, CSF3, CWC25, ERBB2, FBXL20, FBXO47, GPR179, GRB7, GSDMA, GSDMB, IKZF3, LASP1, MED1, MED24, MIEN1, MLLT6, MRPL45, MSL1, NEUROD2, NR1D1, ORMDL3, PCGF2, PGAP3, PIP4K2B, PLXDC1, PNMT, PPP1R1B, PSMB3, PSMD3, RAPGEFL1, RPL19, RPL23, SOCS7, SRCIN1, STAC2, STARD3, TBC1D3, TBC1D3E, TBC1D3F, TCAP, THRA, WIPF2, ZPBP2

Column: NIHMS263168-supplement-3.pdf-345-CDC6
Caption: genes in WM262 cells, whereas there is minimal binding in WM451Lu cells (Fig. 3c, **Supplementary Tables 1**)
Genes (59): CCR7, EIF1, GAST, GJD3, HAP1, IGFBP4, KRT10, KRT12, KRT13, KRT14, KRT15, KRT16, KRT17, KRT19, KRT20, KRT222, KRT23, KRT24, KRT25, KRT26, KRT27, KRT28, KRT31, KRT32, KRT33A, KRT33B, KRT34, KRT35, KRT36, KRT37, KRT38, KRT39, KRT40, KRT9, KRTAP1-1, KRTAP1-3, KRTAP1-5, KRTAP17-1, KRTAP2-1, KRTAP2-4, KRTAP3-1, KRTAP3-2, KRTAP3-3, KRTAP4-1, KRTAP4-11, KRTAP4-12, KRTAP4-2, KRTAP4-3, KRTAP4-4, KRTAP4-5, KRTAP9-2, KRTAP9-3, KRTAP9-4, KRTAP9-8, KRTAP9-9, RARA, SMARCE1, TNS4, TOP2A

Column: NIHMS263168-supplement-3.pdf-346-HAP1
Caption: genes in WM262 cells, whereas there is minimal binding in WM451Lu cells (Fig. 3c, **Supplementary Tables 1**)
Genes (49): AARSD1, ACLY, AOC2, AOC3, ATP6V0A1, BECN1, CAVIN1, CCR10, CNP, CNTD1, CNTNAP1, COA3, COASY, DHX58, DNAJC7, EZH1, FKBP10, G6PC1, GHDC, HCRT, HSD17B1, HSPB9, JUP, KAT2A, KCNH4, KLHL10, KLHL11, MLX, NAGLU, NKIRAS2, NT5C3B, ODAD4, P3H4, PLEKHH3, PSMC3IP, PSME3, RAB5C, RAMP2, RETREG3, RPL27, RUNDC1, STAT3, STAT5A, STAT5B, TUBG1, TUBG2, VPS25, WNK4, ZNF385C

Column: NIHMS263168-supplement-3.pdf-347-IFI35
Caption: genes in WM262 cells, whereas there is minimal binding in WM451Lu cells (Fig. 3c, **Supplementary Tables 1**)
Genes (39): ADAM11, ARL4D, ASB16, ATXN7L3, BRCA1, CCDC43, CD300LG, DBF4B, DHX8, DUSP3, EFTUD2, ETV4, FZD2, G6PC3, GJC1, GPATCH8, GRN, HDAC5, HIGD1B, HROB, ITGA2B, LSM12, MEOX1, MPP2, MPP3, NAGS, NBR1, PPY, PYY, RND2, RUNDC3A, SLC25A39, SLC4A1, SOST, TMEM101, TMEM106A, TMUB2, UBTF, VAT1

Column: NIHMS263168-supplement-3.pdf-348-CCDC103
Caption: genes in WM262 cells, whereas there is minimal binding in WM451Lu cells (Fig. 3c, **Supplementary Tables 1**)
Genes (49): ACBD4, ARHGAP27, ARL17A, ARL17B, C1QL1, CBX1, CDC27, CDK5RAP3, COPZ2, CRHR1, DCAKD, EFCAB13, FMNL1, GFAP, GOSR2, HEXIM1, HEXIM2, ITGB3, KANSL1, KIF18B, KPNB1, LRRC37A, LRRC37A2, LRRC46, MAP3K14, MAPT, MRPL10, MYL4, NFE2L1, NMT1, NPEPPS, NSF, OSBPL7, PLCD3, PLEKHM1, PNPO, PRR15L, RPRML, SCRN2, SNX11, SP2, SP6, SPATA32, SPPL2C, STH, TBKBP1, TBX21, WNT3, WNT9B

Column: NIHMS263168-supplement-3.pdf-349-SKAP1
Caption: genes in WM262 cells, whereas there is minimal binding in WM451Lu cells (Fig. 3c, **Supplementary Tables 1**)
Genes (52): ABI3, ACSF2, ATP5MC1, B4GALNT2, CACNA1G, CALCOCO2, CHAD, COL1A1, DLX3, DLX4, EME1, EPN3, FAM117A, GIP, GNGT2, HOXB1, HOXB13, HOXB2, HOXB3, HOXB4, HOXB5, HOXB6, HOXB7, HOXB8, HOXB9, IGF2BP1, ITGA3, KAT7, LRRC59, MRPL27, MYCBPAP, NGFR, NXPH3, PDK2, PHB1, PHOSPHO1, PPP1R9B, PRAC1, RSAD1, SAMD14, SGCA, SKAP1, SLC35B1, SNF8, SPATA20, SPOP, TAC4, TMEM92, TTLL6, UBE2Z, XYLT2, ZNF652

Column: NIHMS263168-supplement-3.pdf-350-CACNA1G
Caption: genes in WM262 cells, whereas there is minimal binding in WM451Lu cells (Fig. 3c, **Supplementary Tables 1**)
Genes (41): ABCC3, AKAP1, ANKFN1, ANKRD40, C17orf67, CA10, CACNA1G, COIL, COX11, CUEDC1, DGKE, DYNLL2, EPX, HLF, KIF2B, LPO, LUC7L3, MBTD1, MKS1, MMD, MPO, MRPS23, MSI2, NME1, NME1-NME2, NME2, NOG, OR4D1, OR4D2, PCTP, SCPEP1, SPAG9, SRSF1, STXBP4, TMEM100, TOB1, TOM1L1, TRIM25, UTP18, VEZF1, WFIKKN2

Column: NIHMS263168-supplement-3.pdf-351-BZRAP1
Caption: genes in WM262 cells, whereas there is minimal binding in WM451Lu cells (Fig. 3c, **Supplementary Tables 1**)
Genes (47): ACE, APPBP2, BCAS3, BRIP1, CA4, CHCT1, CLTC, CYB561, DCAF7, DHX40, EFCAB3, GDPD1, HEATR6, HSF5, INTS2, KCNH6, MAP3K3, MARCHF10, MED13, METTL2A, MRC2, MTMR4, NACA2, PPM1D, PPM1E, PRR11, PTRH2, RAD51C, RNF43, RNFT1, RPS6KB1, SEPTIN4, SKA2, SMG8, SUPT4H1, TACO1, TANC2, TBX2, TBX4, TEX14, TLK2, TRIM37, TSPOAP1, TUBD1, USP32, VMP1, YPEL2

Column: NIHMS263168-supplement-3.pdf-352-MAP3K3
Caption: genes in WM262 cells, whereas there is minimal binding in WM451Lu cells (Fig. 3c, **Supplementary Tables 1**)
Genes (35): APOH, AXIN2, CACNG1, CACNG4, CACNG5, CCDC47, CD79B, CEP112, CEP95, CSH1, CSH2, CSHL1, DDX42, DDX5, ERN1, FTSJ3, GH1, GH2, GNA13, HELZ, ICAM2, LIMD2, LRRC37A3, MILR1, PECAM1, POLG2, PRKCA, PSMC5, PSMD12, RGS9, SCN4A, SMARCD2, SMURF2, STRADA, TEX2

Column: NIHMS263168-supplement-3.pdf-353-PITPNC1
Caption: genes in WM262 cells, whereas there is minimal binding in WM451Lu cells (Fig. 3c, **Supplementary Tables 1**)
Genes (42): ABCA10, ABCA5, ABCA6, ABCA8, ABCA9, AMZ2, ARSG, BPTF, C17orf58, CD300A, CD300C, CD300E, CD300LB, CD300LF, CDC42EP4, COG1, DNAI2, FAM20A, GPR142, GPRC5C, GRIN2C, KCNJ16, KCNJ2, KIF19, KPNA2, MAP2K6, MTNAP1, NAT9, NHERF1, NOL11, PITPNC1, PRKAR1A, RAB37, RPL38, SLC16A6, SLC38A12, SLC39A11, SOX9, SSTR2, TTYH2, VCF1, WIPI1

Column: NIHMS263168-supplement-3.pdf-354-FDXR
Caption: genes in WM262 cells, whereas there is minimal binding in WM451Lu cells (Fig. 3c, **Supplementary Tables 1**)
Genes (47): ACOX1, ARMC7, ATP5PD, CASKIN2, CDK3, CDR2L, EVPL, EXOC7, FADS6, FBF1, FDXR, FOXJ1, GALK1, GALR2, GGA3, GRB2, H3-3B, HID1, ITGB4, JPT1, KCTD2, LLGL2, MIF4GD, MRPL38, MRPL58, MRPS7, NT5C, NUP85, OTOP2, OTOP3, RECQL5, RNF157, SAP30BP, SLC16A5, SLC25A19, SRP68, SUMO2, TMEM94, TRIM47, TRIM65, TSEN54, UBALD2, UNC13D, UNK, USH1G, WBP2, ZACN

Column: NIHMS263168-supplement-3.pdf-355-QRICH2
Caption: genes in WM262 cells, whereas there is minimal binding in WM451Lu cells (Fig. 3c, **Supplementary Tables 1**)
Genes (39): AANAT, AFMID, BIRC5, C1QTNF1, CANT1, CBX2, CBX4, CBX8, CCDC40, CYGB, CYTH1, ENPP7, GAA, JMJD6, LGALS3BP, MFSD11, MGAT5B, MXRA7, PGS1, PRCD, PRPSAP1, RBFOX3, RHBDF2, SEC14L1, SEPTIN9, SOCS3, SPHK1, SRSF2, ST6GALNAC1, ST6GALNAC2, SYNGR2, TBC1D16, TIMP2, TK1, TMC6, TMC8, TNRC6C, UBE2O, USP36

Column: NIHMS263168-supplement-3.pdf-356-EIF4A3
Caption: genes in WM262 cells, whereas there is minimal binding in WM451Lu cells (Fig. 3c, **Supplementary Tables 1**)
Genes (41): ACTG1, ALYREF, ANAPC11, ARHGDIA, ARL16, ASPSCR1, BAHCC1, BAIAP2, CARD14, CCDC137, CHMP6, DCXR, FAAP100, FSCN2, GPS1, HGS, LMTK1, LRRC45, MAFG, MRPL12, NDUFAF8, NOTUM, NPB, NPLOC4, NPTX1, OXLD1, P4HB, PCYT2, PDE6G, PPP1R27, PYCR1, RAC3, RFNG, RNF213, SGSH, SIRT7, SLC25A10, SLC26A11, SLC38A10, TEPSIN, TSPAN10

Column: NIHMS263168-supplement-3.pdf-357-DUS1L
Caption: genes in WM262 cells, whereas there is minimal binding in WM451Lu cells (Fig. 3c, **Supplementary Tables 1**)
Genes (44): ARHGDIG, AXIN1, CAPN15, CCDC57, CD7, CSNK1D, CYBC1, DECR2, FAM234A, FASN, FN3K, FN3KRP, FOXK2, HBA1, HBA2, HBM, HBQ1, HBZ, HEXD, LUC7L, METRNL, MPG, MRPL28, NARF, NME4, NPRL3, PDIA2, PGAP6, PIGQ, POLR3K, QTGAL, RAB11FIP3, RAB40B, RAB40C, RGS11, RHBDF1, SECTM1, SLC16A3, SNRNP25, TBCD, UTS2R, WDR45B, WFIKKN1, ZNF750

Column: NIHMS263168-supplement-3.pdf-358-C16orf13
Caption: genes in WM262 cells, whereas there is minimal binding in WM451Lu cells (Fig. 3c, **Supplementary Tables 1**)
Genes (45): ANTKMT, BAIAP3, C1QTNF8, CACNA1H, CCDC78, CHTF18, CIAO3, CLCN7, CRAMP1, EME2, FAHD1, FBXL16, GNG13, GNPTG, HAGH, HAGHL, IFT140, IGFALS, LMF1, MAPK8IP3, MCRIP2, METRN, METTL26, MRPS34, MSLN, NME3, NUBP2, RHBDL1, RHOT2, RPUSD1, SOX8, SPSB3, SSTR5, STUB1, TELO2, TMEM204, TPSAB1, TPSB2, TPSD1, TPSG1, TSR3, UBE2I, UNKL, WDR24, WDR90

Column: NIHMS263168-supplement-3.pdf-359-FAHD1
Caption: genes in WM262 cells, whereas there is minimal binding in WM451Lu cells (Fig. 3c, **Supplementary Tables 1**)
Genes (49): ABCA3, AMDHD2, ATP6V0C, BRICD5, CASKIN1, CCNF, CEMP1, CLDN6, CLDN9, DNASE1L2, E4F1, ECI1, ELOB, FLYWCH1, FLYWCH2, GFER, HS3ST6, KCTD5, KREMEN2, MEIOB, MLST8, MSRB1, NDUFB10, NHERF2, NOXO1, NPW, NTHL1, NTN3, PAQR4, PDPK1, PKD1, PKMYT1, PRSS21, PRSS22, PRSS27, PRSS33, RAB26, RNF151, RNPS1, RPL3L, RPS2, SRRM2, SYNGR3, TBC1D24, TBL3, TEDC2, TRAF7, TSC2, ZNF598

Column: NIHMS263168-supplement-3.pdf-360-TNFRSF12A
Caption: genes in WM262 cells, whereas there is minimal binding in WM451Lu cells (Fig. 3c, **Supplementary Tables 1**)
Genes (41): ADCY9, ANKS3, BICDL2, CDIP1, CORO7, CREBBP, DNAAF8, DNAJA3, DNASE1, GLIS2, HCFC1R1, HMOX2, IFT38, IL32, MEFV, MGRN1, MMP25, NLRC3, NMRAL1, NUDT16L1, OR1F1, OR2C1, SEPTIN12, SLX4, SRL, TFAP4, THOC6, TIGD7, TRAP1, UBALD1, VASN, ZNF174, ZNF200, ZNF205, ZNF213, ZNF263, ZNF500, ZNF597, ZNF75A, ZSCAN10, ZSCAN32

Column: NIHMS263168-supplement-3.pdf-361-ROGDI
Caption: genes in WM262 cells, whereas there is minimal binding in WM451Lu cells (Fig. 3c, **Supplementary Tables 1**)
Genes (51): ABAT, ALG1, ATF7IP2, BFAR, BMERB1, CARHSP1, CIITA, CLEC16A, DEXI, EEF2KMT, EMP2, ERCC4, GLYR1, GRIN2A, GSPT1, HAPSTR1, LITAF, MARF1, METTL22, MPV17L, MRTFB, NAGPA, NDE1, NOMO1, NTAN1, NUBP1, PARN, PDXDC1, PLA2G10, PMM2, PPL, PRM1, PRM2, PRM3, RBFOX1, RMI2, RRN3, RSL1D1, SEC14L5, SNN, SNX29, SOCS1, TEKT5, TMEM186, TNFRSF17, TNP2, TVP23A, TXNDC11, UBN1, USP7, ZC3H7A

Column: NIHMS263168-supplement-3.pdf-362-MYH11
Caption: genes in WM262 cells, whereas there is minimal binding in WM451Lu cells (Fig. 3c, **Supplementary Tables 1**)
Genes (39): ABCC1, ABCC6, ACSM1, ACSM2A, ACSM2B, ACSM3, ACSM5, ANKS4B, ARL6IP1, CCP110, CEP20, COQ7, CRYM, DCUN1D3, DNAH3, ERI2, GDE1, GP2, GPR139, GPRC5B, IGSF6, IQCK, LDAF1, LYRM1, METTL9, MYH11, NOMO2, NOMO3, PDILT, RPS15A, SMG1, SYT17, THUMPD1, TMC5, TMC7, UMOD, VPS35L, XYLT1, ZP2

Column: NIHMS263168-supplement-3.pdf-363-OTOA
Caption: genes in WM262 cells, whereas there is minimal binding in WM451Lu cells (Fig. 3c, **Supplementary Tables 1**)
Genes (48): APOBR, AQP8, ARHGAP17, CACNG3, CDR2, CHP2, CLN3, COG7, DCTN5, EARS2, EEF2K, EIF3C, EIF3CL, ERN2, GGA2, GSG1L, GTF3C1, HS3ST2, HS3ST4, IL21R, IL27, IL4R, KATNIP, KDM8, LCMT1, NDUFAB1, NSMCE1, NUPR1, OTOA, PALB2, PDZD9, PLK1, POLR3E, PRKCB, RBBP6, SBK1, SCNN1B, SCNN1G, SGF29, SLC5A11, SULT1A2, TNRC6A, UBFD1, UQCRC2, USP31, VWA3A, XPO6, ZKSCAN2

Column: NIHMS263168-supplement-3.pdf-364-SULT1A2
Caption: genes in WM262 cells, whereas there is minimal binding in WM451Lu cells (Fig. 3c, **Supplementary Tables 1**)
Genes (33): ASPHD1, ATP2A1, ATXN2L, BOLA2, BOLA2B, C16orf54, CD19, CDIPT, DOC2A, EIF3C, EIF3CL, HIRIP3, INO80E, KCTD13, LAT, MAZ, MVP, NFATC2IP, PAGR1, PRRT2, QPRT, RABEP2, SEZ6L2, SH2B1, SLX1A, SLX1B, SPN, SPNS1, SULT1A1, SULT1A3, SULT1A4, TAOK2, TUFM

Column: NIHMS263168-supplement-3.pdf-365-FLJ25404
Caption: genes in WM262 cells, whereas there is minimal binding in WM451Lu cells (Fig. 3c, **Supplementary Tables 1**)
Genes (48): ALDOA, BCKDK, BCL7C, BOLA2, BOLA2B, CD2BP2, CORO1A, CTF1, DCTPP1, FBRS, FBXL19, GDPD3, HSD3B7, ITGAL, MAPK3, MYL11, ORAI3, PHKG2, PPP4C, PRR14, PRSS53, RNF40, SEPHS2, SEPTIN1, SETD1A, SLX1A, SLX1B, SRCAP, STX1B, STX4, SULT1A3, SULT1A4, TBC1D10B, TBX6, TLCD3B, VKORC1, YPEL3, ZNF48, ZNF629, ZNF646, ZNF668, ZNF688, ZNF689, ZNF747, ZNF764, ZNF768, ZNF771, ZNF785

Column: NIHMS263168-supplement-3.pdf-366-BCKDK
Caption: genes in WM262 cells, whereas there is minimal binding in WM451Lu cells (Fig. 3c, **Supplementary Tables 1**)
Genes (47): ABCC11, ABCC12, ADCY7, AHSP, ARMC5, BRD7, C16orf78, CBLN1, CHD9, CNEP1R1, COX6A2, CYLD, DNAJA2, FUS, GPT2, HEATR3, ITFG1, ITGAD, ITGAM, ITGAX, KAT8, LONP2, MYLK3, N4BP1, NETO2, NKD1, NOD2, ORC6, PHKB, PRSS36, PRSS8, PYCARD, PYDC1, RUSF1, SALL1, SHCBP1, SIAH1, SLC5A2, SNX20, TENT4B, TGFB1I1, TOX3, TP53TG3, TRIM72, VPS35, ZNF267, ZNF423

Column: NIHMS263168-supplement-3.pdf-367-RBL2
Caption: genes in WM262 cells, whereas there is minimal binding in WM451Lu cells (Fig. 3c, **Supplementary Tables 1**)
Genes (54): ADGRG1, ADGRG3, ADGRG5, AKTIP, AMFR, ARL2BP, BBS2, CAPNS2, CCDC102A, CCL17, CCL22, CES1, CES5A, CETP, CIAPIN1, CNGB1, COQ9, CPNE2, CX3CL1, DOK4, DRC7, FTO, GNAO1, HERPUD1, IRX3, IRX5, IRX6, KATNB1, KIFC3, LPCAT2, MMP2, MT1A, MT1B, MT1E, MT1F, MT1G, MT1H, MT1M, MT1X, MT2A, MT3, MT4, NLRC5, NUDT21, NUP93, OGFOD1, PLLP, POLR2C, PSME3IP1, RPGRIP1L, RSPRY1, SLC12A3, SLC6A2, SPMIP8

Column: NIHMS263168-supplement-3.pdf-368-TEPP
Caption: genes in WM262 cells, whereas there is minimal binding in WM451Lu cells (Fig. 3c, **Supplementary Tables 1**)
Genes (35): CA7, CBFB, CDH11, CDH16, CDH5, CDH8, CES2, CES3, CFAP20, CFAP263, CIAO2B, CKLF, CMTM1, CMTM2, CMTM3, CMTM4, CNOT1, CSNK2A2, DYNC1LI2, FBXL8, GINS3, GOT2, HSF4, MMP15, NAE1, NDRG4, PDP2, PHAF1, RRAD, SETD6, SLC38A7, TK2, TRADD, USB1, ZNF319

Column: NIHMS263168-supplement-3.pdf-369-NOL3
Caption: genes in WM262 cells, whereas there is minimal binding in WM451Lu cells (Fig. 3c, **Supplementary Tables 1**)
Genes (51): ACD, AGRP, ATP6V0D1, C16orf86, CARMIL2, CDH1, CDH3, CENPT, CHTF8, CTCF, CTRL, DDX28, DPEP2, DPEP3, DUS2, E2F4, EDC4, ELMO3, ENKD1, ESRP2, EXOC3L1, FHOD1, GFOD2, HAS3, HSD11B2, KCTD19, LCAT, LRRC36, NFATC3, NRN1L, NUTF2, PARD6A, PLA2G15, PLEKHG4, PRMT7, PSKH1, PSMB10, RANBP10, RIPOR1, SLC12A4, SLC7A6, SLC7A6OS, SLC9A5, SMPD3, TANGO6, THAP11, TMEM208, TPPP3, TSNAXIP1, ZDHHC1, ZFP90

Column: NIHMS263168-supplement-3.pdf-370-CTF8
Caption: genes in WM262 cells, whereas there is minimal binding in WM451Lu cells (Fig. 3c, **Supplementary Tables 1**)
Genes (43): AARS1, AP1G1, CALB2, CHST4, CHTF8, COG4, COG8, CYB5B, DDX19A, DDX19B, DHODH, DHX38, EXOSC6, FCSK, HP, HPR, HYDIN, IL34, MARVELD3, MTSS2, NFAT5, NIP7, NOB1, NQO1, PDF, PDPR, PHLPP2, PMFBP1, SF3B3, SNTB2, ST3GAL2, TAT, TERF2, TMED6, TXNL4B, UTP4, VAC14, VPS4A, WWP2, ZFHX3, ZNF19, ZNF23, ZNF821

Column: NIHMS263168-supplement-3.pdf-371-LOC283902
Caption: genes in WM262 cells, whereas there is minimal binding in WM451Lu cells (Fig. 3c, **Supplementary Tables 1**)
Genes (46): ADAMTS18, ADAT1, ATMIN, BCAR1, BCO1, C16orf46, CDH13, CDYL2, CENPN, CFDP1, CHST5, CHST6, CLEC3A, CMC2, CMIP, CNTNAP4, CTRB1, CTRB2, DYNLRB2, FA2H, GABARAPL2, GAN, GCSH, GLG1, HSBP1, HSD17B2, KARS1, LDHD, MAF, MLKL, MLYCD, MON1B, MPHOSPH6, NUDT7, OSGIN1, PKD1L2, PLCG2, PSMD7, RFWD3, SDR42E1, TERF2IP, TMEM170A, WDR59, WWOX, ZFP1, ZNRF1

Column: NIHMS263168-supplement-3.pdf-372-OSGIN1
Caption: genes in WM262 cells, whereas there is minimal binding in WM451Lu cells (Fig. 3c, **Supplementary Tables 1**)
Genes (55): ACSF3, ADAD2, ANKRD11, APRT, ATP2C2, BANP, CA5A, CBFA2T3, CDH15, CDT1, CIBAR2, CLMB, COTL1, COX4I1, CRISPLD2, CTU2, CYBA, DNAAF1, EMC8, FBXO31, FOXC2, FOXF1, FOXL1, GALNS, GINS2, GSE1, HSDL1, IL17C, IRF8, JPH3, KCNG4, KIAA0513, KLHDC4, KLHL36, MAP1LC3B, MBTPS1, MEAK7, MTHFSD, MVD, NECAB2, RNF166, RPL13, SLC38A8, SLC7A5, SNAI3, SPG7, TAF1C, TRAPPC2L, USP10, WFDC1, ZC3H18, ZCCHC14, ZDHHC7, ZFPM1, ZNF778

Column: NIHMS263168-supplement-3.pdf-373-RPL13
Caption: genes in WM262 cells, whereas there is minimal binding in WM451Lu cells (Fig. 3c, **Supplementary Tables 1**)
Genes (42): AZU1, BSG, CDC34, CDK10, CFD, CHMP1A, CIMAP1D, CPNE7, DBNDD1, DEF8, DPEP1, DRC4, ELANE, FANCA, FGF22, FSTL3, GZMM, HCN2, MADCAM1, MC1R, MED16, MIER2, MISP, OR4F17, PALM, PLPP2, POLRMT, PRDM7, PRG2, PRTN3, PTBP1, RNF126, SHC2, SPATA2L, SPATA33, SPIRE2, SPMAP2, TCF25, TPGS1, TUBB3, VPS9D1, ZNF276

Column: NIHMS263168-supplement-3.pdf-374-C19orf22
Caption: genes in WM262 cells, whereas there is minimal binding in WM451Lu cells (Fig. 3c, **Supplementary Tables 1**)
Genes (50): ABCA7, ABHD17A, ADAMTSL5, ADAT3, AMH, AP3D1, APC2, ARHGAP45, ARID3A, ATP5F1D, ATP8B3, BTBD2, C19orf25, CBARP, CIRBP, CNN2, CSNK1G2, DAZAP1, DOT1L, EFNA2, FAM174C, GAMT, GPX4, GRIN3B, IZUMO4, JSRP1, KISS1R, KLF16, MBD3, MEX3D, MIDN, MKNK2, MOB3A, NDUFS7, OAZ1, ONECUT3, PCSK4, PLEKHJ1, POLR2E, REEP6, REXO1, RPS15, SBNO2, SCAMP4, SF3A2, STK11, TCF3, TMEM259, UQCR11, WDR18

Column: NIHMS263168-supplement-3.pdf-375-C19orf35
Caption: genes in WM262 cells, whereas there is minimal binding in WM451Lu cells (Fig. 3c, **Supplementary Tables 1**)
Genes (52): ANKRD24, APBA3, ATCAY, CACTIN, CELF5, CREB3L3, DAPK3, DIRAS1, DOHH, EBI3, EEF2, FZR1, GADD45B, GIPC3, GNA11, GNA15, GNG7, HMG20B, LMNB2, LSM7, MAP2K2, MATK, MFSD12, MRPL54, NCLN, NFIC, NMRK2, PIAS4, PIP5K1C, RAX2, S1PR4, SGTA, SHD, SIRT6, SLC39A3, SPPL2B, TBXA2R, THOP1, TIMM13, TJP3, TLE2, TLE5, TLE6, TMPRSS9, YJU2, ZBTB7A, ZFR2, ZNF554, ZNF555, ZNF556, ZNF57, ZNF77

Column: NIHMS263168-supplement-3.pdf-376-TMIGD2
Caption: genes in WM262 cells, whereas there is minimal binding in WM451Lu cells (Fig. 3c, **Supplementary Tables 1**)
Genes (42): ACER1, ACSBG2, ARRDC5, CAPS, CATSPERD, CHAF1A, CLPP, DPP9, DUS3L, FEM1A, FSD1, FUT3, FUT5, FUT6, HSD11B1L, KDM4B, LONP1, LRG1, MICOS13, MLLT1, MPND, MYDGF, NDUFA11, NRTN, PLIN3, PLIN4, PLIN5, PTPRS, RANBP3, RFX2, RPL36, SAFB, SAFB2, SEMA6B, SH3GL1, STAP2, TICAM1, TIPE1, UBXN6, UHRF1, VMAC, ZNRF4

Column: NIHMS263168-supplement-3.pdf-377-ALKBH7
Caption: genes in WM262 cells, whereas there is minimal binding in WM451Lu cells (Fig. 3c, **Supplementary Tables 1**)
Genes (48): ADGRE1, ARHGEF18, C3, CAMSAP3, CCL25, CD209, CD320, CD70, CERS4, CLEC4G, CLEC4M, CRB3, CTXN1, DENND1C, ELAVL1, EVI5L, FBN3, FCER2, GPR108, GTF2F1, INSR, KHSRP, LRRC8E, MAP2K7, MBD3L2, MCEMP1, MCOLN1, NDUFA7, PCP2, PEX11G, PNPLA6, PSPN, RETN, SAXO5, SH2D3A, SLC25A23, SLC25A41, SNAPC2, STXBP2, TIMM44, TNFSF14, TNFSF9, TRAPPC5, TRIP10, VAV1, XAB2, ZNF358, ZNF557

Column: NIHMS263168-supplement-3.pdf-378-RPS28
Caption: genes in WM262 cells, whereas there is minimal binding in WM451Lu cells (Fig. 3c, **Supplementary Tables 1**)
Genes (49): ADAMTS10, ANGPTL4, ANGPTL6, COL5A3, DNMT1, EIF3G, FBXL12, FDX2, HNRNPM, ICAM1, ICAM4, ICAM5, KANK3, MARCHF2, MBD3L1, MRPL4, MUC16, MYO1F, OLFM2, OR1M1, OR2Z1, OR7D2, OR7D4, OR7E24, OR7G1, OR7G2, OR7G3, P2RY11, PIN1, PPAN, PPAN-P2RY11, PRAM1, RAB11B, RAVER1, RDH8, S1PR2, UBL5, ZNF121, ZNF177, ZNF266, ZNF317, ZNF414, ZNF426, ZNF558, ZNF559, ZNF560, ZNF561, ZNF562, ZNF699

Column: NIHMS263168-supplement-3.pdf-379-ICAM3
Caption: genes in WM262 cells, whereas there is minimal binding in WM451Lu cells (Fig. 3c, **Supplementary Tables 1**)
Genes (46): ACP5, AP1M2, ATG4D, CARM1, CDC37, CDKN2D, CNN1, DNM2, DOCK6, ECSIT, ELAVL3, ELOF1, EPOR, ILF3, KANK2, KEAP1, KRI1, LDLR, ODAD3, PDE4A, PLPPR2, PRKCSH, QTRT1, RAB3D, RGL3, S1PR5, SLC44A2, SMARCA4, SPC24, SWSAP1, TIMM29, TMED1, TMEM205, TSPAN16, TYK2, YIPF2, ZNF439, ZNF440, ZNF441, ZNF491, ZNF627, ZNF653, ZNF69, ZNF700, ZNF763, ZNF823

Column: NIHMS263168-supplement-3.pdf-380-ZNF433
Caption: genes in WM262 cells, whereas there is minimal binding in WM451Lu cells (Fig. 3c, **Supplementary Tables 1**)
Genes (50): BEST2, BRME1, C19orf53, CACNA1A, CALR, CC2D1A, DAND5, DHPS, DNASE2, FARSA, FBXW9, GADD45GIP1, GCDH, GET3, HOOK2, IER2, JUNB, KLF1, LYL1, MAN2B1, MAST1, NACC1, NANOS3, NFIX, PODNL1, PRDX2, RAD23A, RNASEH2A, RTBDN, STX10, SYCE2, TNPO2, TRIR, TRMT1, WDR83, WDR83OS, YJU2B, ZNF136, ZNF20, ZNF44, ZNF442, ZNF443, ZNF490, ZNF563, ZNF564, ZNF625, ZNF709, ZNF791, ZNF799, ZSWIM4

Column: NIHMS263168-supplement-3.pdf-381-RFX1
Caption: genes in WM262 cells, whereas there is minimal binding in WM451Lu cells (Fig. 3c, **Supplementary Tables 1**)
Genes (44): ADGRE2, ADGRE3, ADGRL1, AKAP8, AKAP8L, ASF1B, BRD4, CASP14, CYP4F11, CYP4F12, CYP4F2, CYP4F22, CYP4F3, CYP4F8, DDX39A, DNAJB1, EPHX3, GIPC1, HACL2, IL27RA, NDUFB7, NOTCH3, OR10H1, OR10H2, OR10H3, OR10H5, OR1I1, OR7A10, OR7A17, OR7A5, OR7C1, OR7C2, PGLYRP2, PKN1, PRKACA, PTGER1, RLN3, SAMD1, SLC1A6, SYDE1, TECR, TEKTL1, WIZ, ZNF333

Column: NIHMS263168-supplement-3.pdf-382-OR10H4
Caption: genes in WM262 cells, whereas there is minimal binding in WM451Lu cells (Fig. 3c, **Supplementary Tables 1**)
Genes (58): ABHD8, ANKLE1, ANO8, AP1M1, ARRDC2, B3GNT3, BABAM1, BST2, C19orf44, CALR3, CCDC124, CHERP, CIB3, COLGALT1, CPAMD8, DDA1, EPS15L1, F2RL3, FAM32A, FCHO1, GTPBP3, HAUS8, HSH2D, IFI30, IL12RB1, INSL3, JAK3, KCNN1, KLF2, MAP1S, MAST3, MED26, MPV17L2, MRPL34, MVB12A, MYO9B, NIBAN3, NR2F6, NWD1, NXNL1, OCEL1, PDE4C, PGLS, PIK3R2, PLVAP, RAB3A, RAB8A, RPL18A, SIN3B, SLC27A1, SLC35E1, SLC5A5, SMIM7, TMEM38A, TPM4, UNC13A, USE1, USHBP1

Column: NIHMS263168-supplement-3.pdf-383-PDE4C
Caption: genes in WM262 cells, whereas there is minimal binding in WM451Lu cells (Fig. 3c, **Supplementary Tables 1**)
Genes (51): ARMC6, ATP13A1, CILP2, COMP, COPE, CRLF1, CRTC1, DDX49, ELL, FKBP8, GATAD2A, GDF1, GDF15, GMIP, HAPLN4, HOMER3, IQCN, ISYNA1, JUND, KLHL26, KXD1, LPAR2, LRRC25, LSM4, MAU2, MEF2B, NCAN, NDUFA13, NR2C2AP, PBX4, PDE4C, PGPEP1, REX1BD, RFXANK, SLC25A42, SSBP4, SUGP1, SUGP2, TM6SF2, TMEM161A, TMEM59L, TSSK6, UBA52, UPF1, ZNF101, ZNF14, ZNF253, ZNF486, ZNF506, ZNF682, ZNF93

Column: NIHMS263168-supplement-3.pdf-384-ZNF626
Caption: genes in WM262 cells, whereas there is minimal binding in WM451Lu cells (Fig. 3c, **Supplementary Tables 1**)
Genes (55): ANKRD27, C19orf12, CCNE1, CEBPA, CEBPG, CEP89, CHST8, DPY19L3, FAAP24, GARRE1, GPATCH1, GPI, KCTD15, LRP3, LSM14A, NUDT19, PDCD2L, PDCD5, PEPD, PLEKHF1, POP4, RGS9BP, RHPN2, SLC7A10, SLC7A9, TDRD12, TSHZ3, UBA2, UQCRFS1, URI1, WDR88, WTIP, ZNF100, ZNF208, ZNF254, ZNF257, ZNF302, ZNF429, ZNF43, ZNF430, ZNF431, ZNF492, ZNF493, ZNF507, ZNF536, ZNF626, ZNF675, ZNF676, ZNF681, ZNF708, ZNF714, ZNF85, ZNF91, ZNF98, ZNF99

Column: NIHMS263168-supplement-3.pdf-385-ZNF181
Caption: genes in WM262 cells, whereas there is minimal binding in WM451Lu cells (Fig. 3c, **Supplementary Tables 1**)
Genes (43): ARHGAP33, ATP4A, CD22, COX6B1, DMKN, ETV2, FAM187B, FFAR1, FFAR2, FFAR3, FXYD1, FXYD3, FXYD5, FXYD7, GAPDHS, GPR42, GRAMD1A, HAMP, HAUS5, HPN, HSPB6, IGFLR1, KIRREL2, KRTDAP, LGI4, LIN37, LSR, MAG, NPHS1, PRODH2, PROSER3, PSENEN, RBM42, SBSN, SCN1B, TMEM147, U2AF1L4, UPK1A, USF2, ZBTB32, ZNF30, ZNF599, ZNF792

Column: NIHMS263168-supplement-3.pdf-386-APLP1
Caption: genes in WM262 cells, whereas there is minimal binding in WM451Lu cells (Fig. 3c, **Supplementary Tables 1**)
Genes (50): ALKBH6, APLP1, C19orf33, CAPNS1, CATSPERG, CLIP3, COX7A1, DPF1, HCST, KCNK6, LRFN3, NFKBID, POLR2I, PPP1R14A, SIPA1L3, SPINT2, SYNE4, TBCB, THAP8, TYROBP, WDR62, YIF1B, ZFP14, ZFP30, ZFP82, ZNF146, ZNF260, ZNF345, ZNF382, ZNF383, ZNF420, ZNF461, ZNF527, ZNF529, ZNF540, ZNF565, ZNF566, ZNF567, ZNF568, ZNF569, ZNF570, ZNF571, ZNF573, ZNF585A, ZNF585B, ZNF607, ZNF790, ZNF793, ZNF829, ZNF875

Column: NIHMS263168-supplement-3.pdf-387-PSMD8
Caption: genes in WM262 cells, whereas there is minimal binding in WM451Lu cells (Fig. 3c, **Supplementary Tables 1**)
Genes (42): ACTN4, CAPN12, CLC, DLL3, DYRK1B, ECH1, EID2, EID2B, EIF3K, FBXO17, FBXO27, GGN, GMFG, HNRNPL, IFNL1, IFNL2, IFNL3, LGALS13, LGALS14, LGALS4, LGALS7, LRFN1, MAP4K1, MED29, MRPS12, NFKBIB, PAF1, PAK4, PLEKHG2, RASGRP4, RPS16, RYR1, SAMD4B, SARS2, SELENOV, SIRT2, SPRED3, SUPT5H, SYCN, TIMM50, TSLIG3C, ZFP36

Column: NIHMS263168-supplement-3.pdf-388-FBL
Caption: genes in WM262 cells, whereas there is minimal binding in WM451Lu cells (Fig. 3c, **Supplementary Tables 1**)
Genes (47): ACTMAP, AKT2, AXL, B3GNT8, B9D2, BCKDHA, BLVRB, C19orf47, CCDC97, CCNP, CEACAM21, CEACAM4, CEACAM5, CEACAM7, COQ8B, CYP2A13, CYP2A6, CYP2A7, CYP2B6, CYP2F1, CYP2S1, DMAC2, EGLN2, EXOSC5, FCGBP, HIPK4, HNRNPUL1, ITPKC, LTBP4, MAP3K10, MIA, NUMBL, PLD3, PRX, PSMC4, RAB4B, SERTAD1, SERTAD3, SHKBP1, SNRPA, SPTBN4, TGFB1, TMEM91, TTC9B, ZNF546, ZNF780A, ZNF780B

Column: NIHMS263168-supplement-3.pdf-389-CEACAM6
Caption: genes in WM262 cells, whereas there is minimal binding in WM451Lu cells (Fig. 3c, **Supplementary Tables 1**)
Genes (53): ARHGEF1, ATP1A3, CADM4, CD177, CD79A, CEACAM1, CEACAM3, CEACAM8, CIC, CNFN, CXCL17, DEDD2, DMRTC2, ERF, ETHE1, GRIK5, GSK3A, IRGC, IRGQ, KCNN4, LIPE, LYPD3, LYPD4, LYPD5, MEGF8, PAFAH1B3, PHLDB3, PLAUR, POU2F2, PRR19, PSG1, PSG11, PSG2, PSG3, PSG4, PSG5, PSG6, PSG7, PSG8, PSG9, RABAC1, RPS19, SMG9, TEX101, TMEM145, XRCC1, ZNF283, ZNF404, ZNF428, ZNF526, ZNF574, ZNF575, ZNF576

Column: NIHMS263168-supplement-3.pdf-390-ZNF45
Caption: genes in WM262 cells, whereas there is minimal binding in WM451Lu cells (Fig. 3c, **Supplementary Tables 1**)
Genes (48): APOC1, APOC2, APOC4, APOE, BCAM, BCL3, BLOC1S3, CBLC, CEACAM16, CEACAM19, CEACAM20, CKM, CLASRP, CLPTM1, ERCC1, ERCC2, EXOC3L2, FOSB, GEMIN7, KLC3, MARK4, NECTIN2, NKPD1, POLR1G, PPP1R13L, PVR, RELB, RTN2, TOMM40, TRAPPC6A, ZNF112, ZNF155, ZNF180, ZNF221, ZNF222, ZNF223, ZNF224, ZNF225, ZNF226, ZNF227, ZNF229, ZNF230, ZNF233, ZNF234, ZNF235, ZNF284, ZNF285, ZNF296

Column: NIHMS263168-supplement-3.pdf-391-RTN2
Caption: genes in WM262 cells, whereas there is minimal binding in WM451Lu cells (Fig. 3c, **Supplementary Tables 1**)
Genes (45): AP2S1, ARHGAP35, BBC3, C5AR1, CALM3, CCDC61, CCDC8, CCDC9, DACT3, DMPK, DMWD, EML2, FBXO46, FKRP, FOXA3, GIPR, GNG8, GPR4, HIF3A, IGFL1, IGFL2, IGFL3, IGFL4, IRF2BP1, NANOS2, NOVA2, NPAS1, OPA3, PGLYRP1, PNMA8A, PNMA8B, PPP5C, PRKD2, PTGIR, QPCTL, RSPH6A, SAE1, SIX5, SLC1A5, SNRPD2, STRN4, SYMPK, TMEM160, VASP, ZC3H4

Column: NIHMS263168-supplement-3.pdf-392-GPR77
Caption: genes in WM262 cells, whereas there is minimal binding in WM451Lu cells (Fig. 3c, **Supplementary Tables 1**)
Genes (52): BAX, BCAT2, BICRA, CA11, CABP5, CARD8, CRX, CYTH2, DBP, DHDH, DHX34, EHD2, ELSPBP1, EMP3, FGF21, FTL, FUT1, FUT2, GRIN2D, GRWD1, GYS1, HSD17B14, IZUMO1, KCNJ14, KDELR1, KPTN, LHB, LIG1, LMTK3, MEIS3, NAPA, NOP53, NUCB1, ODAD1, PLA2G4C, PLEKHA4, PPP1R15A, RASIP1, RPL18, RUVBL2, SACK1E, SELENOW, SLC8A2, SPACA4, SPHK2, SULT2A1, SULT2B1, SYNGR4, TMEM143, TPRX1, TULP2, ZNF114

Column: NIHMS263168-supplement-3.pdf-393-CGB2
Caption: genes in WM262 cells, whereas there is minimal binding in WM451Lu cells (Fig. 3c, **Supplementary Tables 1**)
Genes (48): AKT1S1, ALDH16A1, AP2A1, ATF5, BCL2L12, CD37, CGB1, CGB5, CGB7, CGB8, CPT1C, DKKL1, FCGRT, FLT3LG, FUZ, HRC, IL4I1, IRF3, IZUMO2, KCNA7, LIN7B, MED25, NOSIP, NTF4, NUP62, PIH1D1, PNKP, PPFIA3, PRMT1, PRR12, PRRG2, PTH2, PTOV1, RCN3, RPL13A, RPS11, RRAS, SCAF1, SIGLEC11, SLC17A7, SLC6A16, SNRNP70, TBC1D17, TEAD2, TRPM4, TSKS, VRK3, ZNF473

Column: NIHMS263168-supplement-3.pdf-394-MYH14
Caption: genes in WM262 cells, whereas there is minimal binding in WM451Lu cells (Fig. 3c, **Supplementary Tables 1**)
Genes (35): ACP4, CD33, CLEC11A, CTU1, EMC10, GARIN5A, GPR32, JOSD2, KCNC3, KLK1, KLK10, KLK11, KLK12, KLK13, KLK14, KLK15, KLK2, KLK3, KLK4, KLK5, KLK6, KLK7, KLK8, KLK9, LRRC4B, MYBPC2, MYH14, NAPSA, NR1H2, POLD1, SHANK1, SIGLEC7, SIGLEC9, SPIB, SYT3

Column: NIHMS263168-supplement-3.pdf-395-ETFB
Caption: genes in WM262 cells, whereas there is minimal binding in WM451Lu cells (Fig. 3c, **Supplementary Tables 1**)
Genes (47): CEACAM18, CLDND2, ETFB, FPR1, FPR2, FPR3, HAS1, LIM2, NKG7, PPP2R1A, SIGLEC10, SIGLEC12, SIGLEC14, SIGLEC5, SIGLEC6, SIGLEC8, VN1R2, VN1R4, ZNF160, ZNF175, ZNF28, ZNF320, ZNF347, ZNF350, ZNF415, ZNF432, ZNF468, ZNF480, ZNF528, ZNF577, ZNF578, ZNF600, ZNF610, ZNF611, ZNF613, ZNF614, ZNF615, ZNF616, ZNF649, ZNF665, ZNF677, ZNF701, ZNF765, ZNF766, ZNF808, ZNF816, ZNF83

Column: NIHMS263168-supplement-3.pdf-396-ZNF761
Caption: genes in WM262 cells, whereas there is minimal binding in WM451Lu cells (Fig. 3c, **Supplementary Tables 1**)
Genes (37): CACNG6, CACNG7, CACNG8, CDC42EP5, CNOT3, DPRX, LAIR1, LAIR2, LENG1, LENG8, LENG9, LILRA1, LILRA2, LILRA3, LILRA4, LILRA5, LILRA6, LILRB1, LILRB2, LILRB3, LILRB4, LILRB5, MBOAT7, MYADM, NDUFA3, NLRP12, OSCAR, PRKCG, PRPF31, RPS9, TFPT, TMC4, TSEN34, TTYH1, VSTM1, ZNF331, ZNF813

Column: NIHMS263168-supplement-3.pdf-397-LILRB4
Caption: genes in WM262 cells, whereas there is minimal binding in WM451Lu cells (Fig. 3c, **Supplementary Tables 1**)
Genes (42): BRSK1, CCDC106, COX6B2, DNAAF3, EPN1, EPS8L1, FCAR, FIZ1, GP6, HSPBP1, IL11, ISOC2, KIR2DL1, KIR2DL3, KIR2DL4, KIR2DS4, KIR3DL1, KIR3DL2, KIR3DL3, KMT5C, NAT14, NCR1, NLRP2, NLRP7, PPP1R12C, PPP6R1, PTPRH, RDH13, RPL28, SYT5, TMEM190, TMEM86B, TNNI3, TNNT1, U2AF2, UBE2S, ZNF524, ZNF579, ZNF580, ZNF581, ZNF628, ZNF784

Column: NIHMS263168-supplement-3.pdf-398-NLRP9
Caption: genes in WM262 cells, whereas there is minimal binding in WM451Lu cells (Fig. 3c, **Supplementary Tables 1**)
Genes (54): AURKC, C19orf18, DUXA, GALP, NLRP11, NLRP13, NLRP4, NLRP5, NLRP8, PEG3, USP29, VN1R1, ZFP28, ZIK1, ZIM2, ZIM3, ZNF134, ZNF154, ZNF17, ZNF211, ZNF256, ZNF264, ZNF304, ZNF416, ZNF417, ZNF418, ZNF419, ZNF444, ZNF460, ZNF470, ZNF471, ZNF530, ZNF543, ZNF547, ZNF548, ZNF549, ZNF550, ZNF551, ZNF552, ZNF582, ZNF583, ZNF586, ZNF587, ZNF667, ZNF671, ZNF71, ZNF749, ZNF772, ZNF773, ZNF776, ZNF787, ZNF835, ZSCAN4, ZSCAN5A
